Gene lists read by software from the paper's tables and supplementary files (Rummagene). Names were converted to human gene symbols, whatever the organism studied; row order is not kept.

Genes (531): MYLK3, PRKCD, MTHFD2, GABRA5, PLD1, CD24, ATP4B, PDCD4, RHOA, APOA5, FFAR4, HERPUD1, SLC22A2, MT3, FGF2, EVC, CD36, SMPD2, MYD88, NTF4, TSR3, DGKG, ACOX1, EXOC4, CLASP2, RERG, UBAC2, DDX25, SEC16A, RFC1, FOXJ2, ROCK2, PSMF1, ATP8A2, EFNB1, SLC38A2, PLCB1, TUBG1, CTCFL, CEP120, INPP5K, RFX4, OVOL2, CD4, CDV3, RAE1, ATP6V1A, OTOF, STMN2, MTREX, UFL1, OR4A15, PSMB11, HAS1, DVL1, FBXO5, TEAD2, GPR143, GAS6, ACACB, RNF216, DRD3, HLA-DPB1, ZNF35, APLF, NUP58, DSC3, HAND1, SLC6A12, PIBF1, NDRG4, CCL18, CENPT, PDGFC, SNAP25, PRKAR1B, ADRA2B, CROCC, SPAG1, KRIT1, G0S2, RPS13, WNT11, HCAR1, NFASC, RASSF5, SFTPD, ATP5F1E, SENP2, ITPKC, SMARCA5, CDK5, OR11L1, CORO1A, RRAS, CD58, PTPN6, B4GALNT3, RPSA, MTHFD1L, SLC4A2, AIP, CCNB1, RPL13A, SAP18, MAPT, FOXH1, APC, RPS23, PSMB7, S100A14, OR1E1, TP73, GSTO1, BRAF, AXIN1, GBP5, GATA3, CHST11, CLIP1, TAF1, RBSN, RAD50, UBE2D1, TFDP2, DISC1, ADGRB3, GSK3A, ACVR1B, NOG, RUNX2, DOK7, DCN, PSMC5, PITPNM3, HDAC5, MRPL28, PPFIA2, PLCD3, EDNRA, SLC7A1, FBXO11, KANSL1, CXCR5, HPGDS, PIEZO2, PPEF2, RHOC, SSC5D, EIF2B4, ATP12A, RALGAPB, ZNF579, ERC1, RGPD1, AR, NDFIP2, PEX12, HDAC2, CAPZA3, MSX2, SLC30A5, BIRC2, MPG, NRXN1, RPS15A, SPTBN1, STC2, SLC12A5, APP, TTLL7, DPYSL3, PLPP2, DHRS7C, FGF10, GJA5, KCNK13, YES1, CETP, SGK3, OR5K4, TAOK3, ISYNA1, DVL3, NODAL, RAC2, GDF5, WFS1, ZCCHC13, KIT, MAP2K3, SARM1, IFT38, RAB27A, RHBDD3, SOX4, CEMIP, PDXK, ODC1, SORBS1, ROBO4, SRGAP2C, URAD, WNT3A, PTEN, CACNA1I, SYTL2, PIPOX, BUD31, LAMTOR1, GUK1, GPX2, TAOK2, YWHAE, ACSBG1, PBK, GNG11, SNRPB, NCOA4, TAL1, ANKRD1, ANAPC2, FAM135A, USP21, OBSCN, SNAP47, OR8G5, CDS1, MICALL1, ORM1, MRE11, IFT52, PSMA3, RHOT2, RUNX3, TNFSF4, ZSCAN5B, PARP9, UGT8, ARPC5, IL23A, INCENP, PRNP, SNRPC, RPA1, HK2, ITGB3, DUSP6, ZBTB1, SMURF2, ELAPOR1, MAP3K9, ATP7A, SLC44A1, DIRAS1, P2RY12, SIRT6, CHRDL1, BMP6, AMPH, SLC25A35, CDKAL1, HMGCR, NME1, LCMT1, XPA, PLXNB1, DLX1, ECI1, GUCA1A, PCDH11X, SLAIN2, NFKBIL1, TLR9, ESRRA, DDX39B, STK39, ILK, HDGF, PDGFRB, CREB1, CHI3L1, PCBP2, RAB19, CABP4, MAF, LEFTY2, KMT5B, CNGB3, CYP11B2, RARB, SLC38A4, OGT, IDE, FAS, UBFD1, JAML, CAPN12, GCG, MRPL11, TARBP2, HIBADH, KITLG, NOA1, BBS4, CTSB, CAPRIN1, EDNRB, GABPA, KCNK3, AIM2, EGLN2, MDFIC, DYNLL2, PSMC1, F7, NDUFA12, HIPK3, NMD3, EIF4ENIF1, TUBGCP6, ATP5MC2, TAC1, JAG2, GLIPR1L1, NPS, LTF, ZNF394, SLC24A5, NRG4, PPP2R3C, SORBS2, OR4S1, LARP7, TRAF2, MAP3K6, AKAP9, PDCD10, RXFP3, TGFB1, HTR3A, PPARD, CDC14C, SRGAP3, SLC39A12, CDCA5, SYNE3, CTNNA1, LRRC8C, EGFR, COL16A1, TSEN54, RALGDS, FUS, EOMES, CAV1, RYR2, PLXND1, TRAF4, EVI5, SLC22A12, CCR10, KDELR1, GOLGA4, RAPGEF2, RAB10, DYSF, TPM1, FHIT, SLC34A1, MAF1, TNFSF11, NEDD4L, OPA3, ENTPD5, STX1B, CTNNBIP1, TCF4, MTOR, NUP205, E2F3, TNFRSF13C, CPNE3, CHFR, DHFR, MRPS23, VEGFD, PEX16, RND2, ABL2, CTSK, RAG1, APOC3, ZNF658, GNA14, AATF, KCNK2, CNNM4, AGO1, CAV3, KCNE2, PAX8, SAA4, LAMP1, CCR2, CSNK2A2, UGT1A1, KCNT1, NLRP1, NINJ1, IFIT1, KCNH2, GHSR, ITPR3, HSF4, NTRK2, EFTUD2, RHBDL1, MMAA, ADCY9, ZNF566, BGLAP, ADI1, GNAQ, MYO7A, TNC, ZIC3, CALCRL, S100A9, PRKCB, ANGPTL1, PIWIL1, PDE6D, RGS6, HDAC3, NPY2R, NMRK1, TNFAIP3, GJA4, SLC25A13, SPRY4, MTMR4, THOC3, GTF2H3, SEC24A, EIF2AK4, LRP4, PARK7, SAYSD1, WDR7, IL33, CCN2, CDK2, PPP1R1C, CCSAP, EMX2, HSD17B4, PON1, GBP3, CCR1, SLC9B2, IL15, MAPK12, OPN1MW2, BMP7, PSME1, NCOA2, DNAAF3, TBC1D19, MRPL3, SNX1, TRPV2, HBEGF, TEFM, JTB, ZFHX2, PELI2, SLC35B2, SUSD4, VIL1, CD226, GPCPD1, EPHA2, VCAM1, TARS1, SAXO1, FGF7, GHR, AP1S1, CD180, AKAP5, JCHAIN, UBA52, LITAF, CDK11B, SHTN1, ATP1A2, APOE, CTSH, SIX5, USP33, UNC80, ELF5, MCMBP, FOXB1, IRF4, CXCL10, FLRT3, FXR2, IFI16, DTX4, KCNQ1, TRIO, ARHGAP18, LYN, WDR46, ACOD1, CHRNA4, RPS21, ARPC3, RAB26, RAC3, TIMP1, LRRC38, RTKN, CYP27A1, DAG1, LTB4R2, BMPR1A, SPAG5, SPATA25
Column: pone.0200003.s006.txt--Unnamed_311

Genes (511): ANK2, GNA12, RIC1, PRKAB2, AP2B1, SRRM2, AVPI1, LIMS1, MGAT2, GNG13, LAMB1, OR5B21, HRAS, PLXNA3, AIF1, IGF2R, SDHB, CYC1, TADA2B, SLC1A3, ASXL1, EIF2AK2, E2F2, EP300, MESP1, CNOT6, EDN1, RP1L1, GNAS, H2BW1, CEP57L1, ZNRD2, RTN4, S1PR5, PAIP2, HIPK2, ALYREF, PRDM9, JAK2, VPS4B, ADGRL1, TOR1A, MUC20, F11R, ABCA1, NDUFS4, LIMS2, CNOT2, CCL11, ECI2, CLEC7A, TRPC3, ATP7B, SEC24D, ALS2, FLRT1, MAGED1, TUSC3, PDLIM2, ATXN7, ANAPC4, IL10, SYT1, XPNPEP1, FGFR1, DERL2, EPHA7, ARPC5L, TNFRSF11A, SYT5, ITK, G6PC2, OR2T6, NPC1, SLC46A1, ITCH, FKBP1B, CD9, ATP6V1B2, ALG11, SMAD5, PSEN1, INHA, RBM11, SPART, SHC2, CACNA2D1, MTMR6, MRPS30, GCGR, CLIC3, TBC1D7, HLA-DQB1, APBB1, SMARCE1, MMP2, OXTR, ETV5, TGFB1, GAPDHS, TACC3, ARSB, FEM1B, HOXA10, AKAP7, ISL1, DLAT, UBE2L3, RAB3D, PLA2G1B, OR52N2, ASPSCR1, QDPR, FCHO2, UBE2D1, CD207, RAPSN, SEMA3F, DZIP3, RPL35, GNGT1, RAB1A, NABP2, CAV3, RABGEF1, DLG4, POM121, PLPPR2, DENND5A, MLST8, CHRNA10, ABHD12, CCL22, PAK3, RING1, FGFR2, SEMA4C, CAMTA1, TSPAN5, WDR7, KIDINS220, PRKD2, LPAR5, CARM1, CER1, GFER, MRPL43, ITGB3, IRAK2, PER1, ADCK5, PABPC1, PICK1, OR6P1, PIH1D1, IRF2, RB1, ZDHHC17, PTPA, SYK, PFDN1, SHH, EOMES, BCL11B, PPP2R1A, PTPN9, CEP295, GNG7, HNF1A, FNBP1, GSK3B, SRFBP1, IRAK1, TGFB2, OR52B6, COX7A2L, SREK1, WNT10B, CHRNA5, TXNDC8, DPP4, DAB1, ZRANB1, ASIC2, PLEKHF2, SNPH, NOX1, RNF169, GATA3, AK3, CSAD, YWHAE, FOXC1, PKHD1, NRCAM, DGAT2, MPLKIP, APP, TNNI2, STAT1, CEACAM1, RHOU, ABCC8, STMN3, PPARGC1A, PHOX2A, OLIG3, PRKCH, SRC, PRKN, KIF1A, SERPINI2, CATSPER3, MIPEP, PMVK, ZFP36L1, PIGX, CD163L1, PNP, CPNE3, PLXNA4, MTHFS, ATG4A, KIF23, HPN, VIRMA, CAMK2D, PAK2, TMPRSS5, ATP6V1G2, SLC30A6, VAX1, CCT5, MSH4, PURA, HHLA2, ZBP1, MAP2K5, GHITM, IFIT3, NCK2, HYAL2, EFNA1, OR9G4, PPY, COPA, PLD1, CD86, KRTAP9-1, AKT1, PDIA3, TP73, INPP5J, ARHGEF11, CLCN6, SLC7A2, SOD3, HDAC2, SMAD7, DLL4, EBNA1BP2, KCNA1, TIRAP, ROBO1, ENTPD6, TNNI3, SLC25A4, ST6GAL1, SLC26A6, RAB10, PLA2G3, PRMT1, GNAQ, MED10, SLITRK3, UBXN2A, BDKRB2, OR13J1, CHRND, TNFRSF8, FIP1L1, CCT7, OBSL1, MIP, SNF8, SIAH2, HARS2, CCBE1, UBE2E1, CTCF, NPAS4, IL36A, ARRB2, GLI2, DNMT3B, TLK2, ATP12A, ARHGDIB, TRIM15, KANK1, CRTC1, RPL36A, MAPK3, TEKT3, ADRA2C, BMX, DDN, FBN2, FMN2, AMIGO1, TSGA10, LGMN, SLIT3, MAPRE3, CENPF, ERN1, ABCG5, PARM1, DPCD, RAE1, POU3F2, MSH2, PENK, PLA2G2E, STXBP1, LRRC7, RRAGC, SQOR, GEMIN2, FADD, ATG4B, XPO1, TDRD5, PTGS1, HPGD, LEP, PLA2G6, DTL, H1-7, TNFSF11, CACNG4, HGF, TIE1, YWHAZ, VTI1B, BBS1, IFNL3, RPL6, RP2, PRKCA, TSPO, RAD51C, ZNF3, RALA, PIK3R3, FN1, CDC7, OLA1, FASTKD3, NRG2, MPV17L, WNT9B, SLC38A8, EDN3, PPP4R1, MYOCD, P2RY12, FMN1, PSMC2, MAP4K4, PDCD10, RPS14, GRM4, FRS3, KIF22, OPN1LW, SLIT2, LRRFIP1, TBX1, GNAT3, DPM2, PIN1, APOL5, WHR1, CD46, XCL1, SMURF1, GK, SPTSSB, ADIPOQ, JPH4, CEACAM8, ARL8B, PARVA, ACTN2, IL4I1, NLRP3, CDKN1A, ELL2, ARSL, LNX1, GABRG2, PLXNA1, CNR1, TTLL3, OAS1, PSMF1, ASPM, NOBOX, HDAC7, NOCT, EXT1, CACNA1G, SF3A3, RAB5B, FSCN1, THBS1, CCAR1, TMEM117, FOSB, POLDIP3, TSC1, PLA2G5, RAB14, BCAP31, IGFL1, MYO15A, DOCK4, MYB, EPHA3, AURKB, NSMCE1, AP1G1, CASQ2, VCY, RAB21, SCRN1, RPS6KA4, OR1L3, UQCC2, REEP2, RIOK2, MRPL4, HNF4A, PRKAA1, PRKCZ, TBCA, NFE2L2, LEF1, SDHAF2, YIPF3, NLGN3, CACNG2, GRM7, SYNCRIP, FZD1, HMGCR, TH, RAP1A, MBD4, CDK6, DUOX2, FOXC2, LAMP1, TSSK3, PDE4B, IL7, SLC23A2, RASSF9, ZIC3, GMPS, KCNH1, AXIN1, CCL19, MBD3L2, RHCG, SMARCD3, SKI, MPP1, SSC5D, MYH3, SFXN1, C1QBP, STXBP5L, ADCY5, FGF8, RHO, KISS1R, HIRA, MED1, MYOC, TLR3, CDC45, HMGB2, LMO2, PEX10, WBP2, PASK, KIF26B, CD1D, SH2B2, TRIP12, RHOQ, HELZ2, PRKCD, RFC2, E2F1, ACSL3, CREB3L3, RPL29, OR10W1
Column: pone.0200003.s006.txt--Unnamed_312

Genes (524): KCNIP4, CD3D, SLIT3, USP17L2, CDC34, CAPN5, ARG1, USP39, STRADA, HABP4, CLASP2, LIPJ, TXNIP, PFKFB2, EPB41L3, CTSC, NOS2, CHMP4B, UBE2I, PTGS1, MAP7, SLC8A2, PRKN, LRRTM4, CRIPTO, FA2H, TBL1XR1, UNC13D, LGR5, UBE2QL1, PRMT5, AMIGO3, ARC, UGT1A8, LEP, CASQ2, HFE, ASNSD1, DCHS1, P2RY12, AXL, ITIH5, FLT3, PSMD7, CPLX2, APH1B, TEAD1, PDE5A, BCL2A1, ECM1, CIT, TOR1A, NEB, PIGS, TNIK, TRIM5, IL1A, PML, ATM, NOTCH1, FXYD1, TRIOBP, ODF4, STK31, DDX47, UNC5D, CSPG4, USH2A, SNW1, SERPINB6, TNNC1, PPP5C, FAM162A, SLC9B2, OR52E8, PTK7, CYP20A1, VEZT, SASS6, IL36R, PLK4, HSPE1, ANP32B, RAB11FIP2, USP5, CARMIL2, USP15, STAP1, BYSL, ANXA5, PPP1R12A, TCIM, SGK1, ACVR2A, SSBP1, RIPK3, FGD2, TFCP2L1, RHEB, ASIC3, RPS27A, GHR, MIB1, GLYAT, TARDBP, SGK3, SPTBN1, WHAMM, MIDN, TMEM132A, MDN1, RUNX1, ANXA6, SEC24A, ACTR3B, ANAPC2, RAB42, RBX1, ABCG5, FAT1, NUFIP1, NFRKB, ANO1, IQGAP1, CARS2, TFAP4, YWHAQ, CSGALNACT1, LBP, BCL10, IL13, FIG4, KISS1R, RELB, SNAP25, CDC16, TACSTD2, TAF13, DLG3, CALR, SRPK2, PNKP, AIFM1, HTR2A, IRS2, CXCL10, NBN, PFN2, TSSK6, IL23A, KIF14, TRPA1, NCKAP1, OGDH, SLC38A8, ISX, IMPG1, CLDN14, SIPA1L1, WWTR1, HTR1B, ACTRT1, GGH, SNX6, TK1, CDO1, FMR1, NRG1, NEFH, TMEM100, CAPG, KDR, GNAO1, NME2, CD3E, ERBIN, STAT3, SDR16C5, KIF27, ACTN2, PTGES, IFT20, DDX60, MARK4, L3MBTL1, SCN3B, PYGL, ST3GAL4, TUBA4A, ADCY6, FH, PPARGC1A, STAT6, SCPEP1, TTLL13, CBARP, HCLS1, VSNL1, SNAP23, SLC6A4, CNNM4, ARL6IP5, CALHM5, CAPN3, SMARCD3, ARHGEF2, ABCC10, LHX3, OR4C13, MAPK8IP3, PPP2CB, ASAP1, NR2F2, RUNX2, COL28A1, NLGN3, SIRT6, NR1H4, IL4, BOC, ITPKC, NSMCE2, QRFP, MRPS10, CALCA, EPHB2, ATP6V1C1, ENY2, OSTC, SIN3A, TSC2, PLRG1, RAB3A, BPGM, RASGRP1, SNX20, TNFSF11, HMOX1, RASL11A, H3C11, PEAK1, NFKBIL1, HINFP, LEO1, GJA1, FLT1, MLH1, PPP3CA, IL12B, MICB, OSBPL5, HOXD11, NCAPG, MSN, DNAAF5, DEFA1B, CTSH, C15orf62, NSFL1C, MRPS11, OR2AE1, ARL6IP4, ATOH7, UNC13B, MTHFS, SBF2, OPN1LW, SLIT2, IL17A, GATA3, FBXW8, CD80, NAGA, BAIAP3, RALA, PAM, COPS5, RHOC, RAC1, PSMD10, RAPGEF4, KCNE1, SLC8A1, VAMP3, YES1, SYT4, MRI1, NUCLEOLIN, HAAO, DKC1, WFDC13, KDM4A, SSTR2, KIF2C, ACVR2B, CPEB1, DNM2, SLC10A5, CATSPER1, INPP5A, CHMP2A, TRPC4, USP27X, POLR3H, EIF2AK2, MAN1A1, RBP4, HAND1, EPHA8, ARPC5L, LHX1, ZFAND3, AMBP, ACTN3, TYRP1, NPM1, ARID5B, RINT1, JPH2, ADRA2C, TNMD, ZC3H12A, PAX6, ABL1, IFI27, HYAL1, YWHAZ, ISLR2, CXCR4, APOBEC3F, GTF2H4, SOX3, PTEN, PLPP3, OR1L4, BAD, RNF20, TNC, IFNA21, INSR, RPS15, NCKAP1L, LEPR, PDE4D, CDK5, FGF20, CTNND2, APAF1, UBE2A, UPRT, UGT1A1, SCYL1, USP25, SYNPR, KCNK15, CA2, CNOT12, LAMP3, SLC23A2, LIF, KATNB1, TBC1D21, TRPV6, RUFY3, CAPRIN2, BTN3A1, TBL1X, PARP1, SETD1A, BSN, CD58, H3C12, ATP2B2, ARHGEF7, FGF5, ABCA1, ASB2, RAB1A, TRAF1, DLC1, SDHD, PPP3CB, RBCK1, DHX9, GSTK1, FLOT2, SOCS3, FBXO3, SYK, KCNJ8, TSLIG3B, P2RX7, TBR1, GNAT1, CADPS, FGF16, CORO1B, RAP2A, PIK3R6, SMG7, ATF4, SUPT5H, SOX14, PLN, HDAC2, LCE2C, PIK3CA, COL1A1, RPL22, KIT, GAB1, DPY19L4, EPO, MBTPS1, RPS4Y1, TMEM129, WEE2, HLA-DQB2, CPA1, RTF1, SORD, HABP2, ATP11C, NDC80, FOXL2, SLC25A36, TH, OPN4, SIRT4, CSF3, C5, HSP90AA1, GINS1, UBR5, KCNK2, GLP1R, HMGCS1, RABEP2, SLC22A8, SMN2, KCNA1, CDC6, FOXP3, CLGN, HPS6, ATG5, MICALL1, SEC31A, TPR, SMAD1, RREB1, CISD2, POU1F1, PODXL, IL1B, KLHL9, SERPINA10, LAMTOR2, KIF2B, SLC39A3, SELENOP, TMBIM6, TAS2R10, FZD3, TAB1, ATP1A3, HES6, BTBD3, TNFRSF10A, ARRB2, GNGT2, CEP85, PSAP, USP9X, SDC3, IFNA1, CEBPE, TELO2, GSK3A, PRKCE, ALDH3A2, GRIK5, KCNK3, SIX4, SERPINE1, INHBA, H4C9, OTOA, ITGB2, POGZ, ASPH, ACKR3, MOAP1, DDX39A, KIF18A, PSMA1, GRM7, LRRK1, GPR171, MYH11, OR10G8, PPM1K, CEP41, HES1, HOXA1, CPEB2, BTG2, PSMC3, PRKAR1B, EFNB3, RAB5A, OBSL1, ULK1, TAC4, TLR6, SLC12A6, KCNN3, COBL, PPBP, IKBIP, TFPI, MASP1, MEGF8, TES
Column: pone.0200003.s006.txt--Unnamed_313

Genes (516): PSMB9, CHAT, APOB, WHRN, SULF2, NECTIN3, PTPN5, TAF9, MAPK8IP2, PHKG2, KIT, NOC2L, AGO3, PDGFRA, MAP2K2, INPP5E, SLC12A3, STXBP1, RND1, RPL18, GPR12, CMTM5, PSME2, HTT, GK2, CAPZA3, PRKAR2B, KISS1R, TNFSF13B, CHRNA9, AGO4, ANO6, SPEF2, BCAS2, SMARCC1, CHAD, H3C6, NEDD4, ACSF2, DNAJB1, SH2D2A, MUL1, BBS7, PROZ, HMGB3, SCAMP1, FNBP1L, SCARA5, RBM15, KERA, OSTN, NFATC3, CCNC, UBB, TAAR5, KAT2A, MYOZ1, GDF6, IL17A, CHRNA3, RHOB, VCP, PTN, HHIP, ATP10D, CCR5, PFN1, AURKC, PRDM14, TRMT6, PAQR5, IQGAP1, ATP6AP1, RNF2, KLF15, LRP8, LIMA1, AASS, TBC1D10B, STXBP5, SLC9A1, USP4, EFHC1, SLC12A4, SLC6A8, MAP3K9, TRIM6, DNAJC28, ATP8B3, ZG16, APOBR, PAX2, GIGYF2, FOXP1, SEC24B, E2F1, SEMA4A, CD1D, CAMK2G, MBD1, UPF1, TMEM70, GP1BA, BCAP31, TAAR1, PNN, SRMS, NDUFAF4, SERPING1, CLEC3B, MAPK3, PIK3R4, ADI1, PLA2G7, SOSTDC1, MRPL44, CAPN3, NPFFR1, SBDS, CYTH1, XBP1, CAP1, CALM1, RGS3, NANP, EIF4EBP1, PHB1, GMFG, HSPB1, TP53BP2, RPL23, SBF1, SERPINF2, PRCP, OR2I1, SNX15, SLC5A9, SYT13, CCNA2, PAK1, RAB11A, SGMS2, RHOH, SPINK5, PAWR, MEF2C, TBC1D20, MPO, OR10AC1, JADE2, ACADS, KIF25, ACAP2, INPP5A, MYOCD, FZD2, SLC8A1, MAP2K1, TPCN2, NBL1, ZAP70, VPS36, SMUG1, VCX, SHOX, NR1H3, RAPGEF1, APBB1, JDP2, FGF8, DSCAML1, SERPINB5, RRAS, BHLHA15, SEMA7A, MTCL2, ITGB3, STXBP5L, TIMP4, SLC1A3, ITGB1BP1, PSMD13, ITGB4, VPS4A, DEFB130A, NCBP3, ASIC2, STK25, SYT1, NACC2, CAB39L, WNT4, ARF6, PACSIN1, PLEKHF1, PIK3CG, ANAPC11, ADGRL3, NCOA3, DNAJB6, CD276, POLR1B, KRTAP1-3, WSB1, HLA-DOA, ADAM12, SLC38A4, DPF2, WFDC13, JMJD1C, PROK2, DHRS3, NPY1R, SERPINH1, PPFIA3, KCNC4, HSD17B1, TACSTD2, TGFB2, WEE1, SRC, DCTN2, SLC3A1, RPL9, KLB, FN1, TPR, FGF13, PFKFB2, ACOXL, ATP2B4, RPS15A, SUSD6, PAK2, GNAT2, H2AZ2, DICER1, PSMA7, MBL2, CD244, CADM1, RALGAPA2, CAV1, JUN, CYP11A1, RAB3A, VDAC1, VEGFC, KLF4, USP13, DNAJC3, IRAK4, ZNF263, RAB6A, MRE11, SLC20A1, USP25, SMURF2, RAD51AP1, USP19, RASGRP1, OTC, MIB1, GPI, ZNF268, PER1, H2AC20, IYD, ATP6V1F, BLZF1, UBA52, KCNJ14, CDK1, ATP5F1C, XRCC5, SLC2A1, INPP5J, DYNC1LI1, ADA, BBC3, RAPGEF6, RASL11B, GPIHBP1, SRD5A1, HNF1A, FARSB, NT5C3B, WNT7B, CCDC88B, SLC27A1, DPP4, WEE2, PIWIL1, ADSS1, TREM2, GNRH1, STN1, PRNP, DLL1, TRAF3IP2, TRPC5, NAIP, EGFLAM, DCP1A, ID1, MPLKIP, MDM2, SLC4A7, SPIN3, CLIC5, C2CD4B, POU4F3, BECN1, ROPN1B, TNFRSF4, CNGA4, FEZ1, GUCY2D, KPNB1, DNASE1L3, RPL28, TPK1, PSMB11, F3, TLR4, APCS, RPL27A, OR4C12, LY6D, GABRB1, PNISR, RAD51, TBPL1, PRKCD, PDE3B, GABRA2, PRKAA2, SMAD2, FHIT, FBXW7, GPX1, PSME4, C6orf89, ZMYND10, SCFD1, LIAS, STX18, TFR2, DNAH1, NRXN3, IFNA2, TAC1, CSE1L, SOCS2, LYN, RPS6KA1, LRAT, NR4A3, HLA-DPB1, ECD, CAMKK2, DIRAS2, COL2A1, NFATC2, CYP4F12, BRD7, PELI1, BRD3, PRKCA, BTG2, HLTF, GAB1, SPRR1B, CCL24, WBP2NL, PKD2, CSF1R, GATA4, PCDH15, PLG, BAMBI, RARRES2, CNP, PRKACA, SCNN1A, ATP6V1E1, PBX3, RPL18A, FUS, UROS, MYO9B, ANXA5, CEP135, PSMC4, ROBO1, TTC9B, ACR, GATA2, RARA, RELA, COX7B, ADCYAP1, SUMO2, SLC39A10, FBLN5, PAFAH1B1, CXCR4, BCOR, PLA2G5, CTLA4, MAFG, SCYL3, NUP98, KCNC3, FARP2, LASP1, PDGFD, ABCA4, ATP1A2, ANAPC2, PCBD1, REST, OR4D11, PRKCG, NCKAP1, MARF1, TCF7L2, ANAPC10, PDE5A, MAP3K7, NR1D1, OR4F16, KCNQ4, TFRC, PFKL, SEC24D, ATP6V0E1, PIK3CB, SS18, SLC25A44, CCT8, B2M, ZP4, USP14, MCM3, RGCC, IFI27, CHSY1, AKAP5, CPEB3, EPCAM, YIPF1, SERPINF1, FHL5, CALCA, HCAR1, TAMALIN, EFNA5, CPNE9, SYNGR3, DRD2, HAX1, GRIK5, CRY2, IDO1, IL12A, F7, HINFP, NECTIN4, TAL1, SCN1A, CEP250, SRF, RPL24, KHSRP, NFKBID, PCP4, CCNB3, DLG1, THRAP3, LIF, RPS3, H1-4, PPARGC1A, TBX1, HHIPL1, PGF, SPRY2, OPRD1, NHLH2, ASCL2, SLC4A11, COBL, ETS1, NDUFAB1, ZNF446, CHRNB2, ID2, OXTR, KRAS, EIF5A, CCDC39, CAMK1D, MYL2, TULP1, TAF2, NCOA1, PDE11A, EIF2AK4, CDC26, PARK7, GATA3, WDR77, DUSP12, SPRY1, GNL3
Column: pone.0200003.s006.txt--Unnamed_314

Genes (514): GNAL, XPO1, FOSL2, OR5M8, TMPRSS6, SRC, PSMC5, OR6C74, MPP1, PRKAG1, CLEC3B, MYOC, RFX6, PLEKHG5, PYCR1, CEP57, TUBGCP5, CFTR, RAB17, CDK7, ROS1, MTHFD2L, NDUFV2, MT2A, CHD5, IFT20, RGN, CAMK1, SRA1, RAB9B, CNP, GJA1, MEP1B, CDKL1, OPHN1, WIF1, SORCS3, BDNF, PRODH, PRKAR1B, FADD, INSR, SERPINE1, ACTL6A, TCN1, VSX1, PRKCQ, GPC1, VEGFD, CDKN2A, ZFAND6, PALM, CNOT11, KIF6, TRPS1, DHCR7, DAND5, VPS4A, TNF, BDKRB2, RAD17, SASH1, DNASE2, CYLC1, MBTPS2, GABRG1, CX3CR1, EML4, DNMT1, STING1, CASQ2, GALK1, PSMD14, NR2F6, IFNA4, CACNA1A, DSG4, RAB38, ADGRF5, RPL8, TPR, PSEN1, PEAK1, LHX1, INPP5K, RHOF, VAMP5, CCT8, DDX3X, CTSB, ATP8B3, PACSIN3, PLEKHG6, AVPR2, CHTOP, EIF4A2, DAB1, HSPH1, SCN1B, KLHL1, GH2, VAMP3, HLA-A, TULP1, BTC, KIFC1, FZD4, SH2B3, UBC, TRPM8, ACAA2, IGSF5, ATL3, SLC27A1, CDC42, SIK1, NDRG2, BCL2, MRE11, PSD3, GSK3B, HRAS, RACGAP1, ATP6V1E2, LZTS1, PSMD8, SLC10A2, CD24, H2AB1, BCL6, ULBP3, HIF1AN, USP26, PDCD7, RNF4, IFNL3, VEGFC, MMP3, RTKN, CCL3, PDK4, PML, VDR, LGR5, ARPC1B, OPN1LW, ACSM1, HCRTR2, SEMA4G, WNT10A, C1QTNF2, UFD1, BNIP3, VPS26A, MRPS18C, HYAL1, SHANK2, PANX1, CACNB4, RAB3IL1, TNFSF11, TUBG1, PRDX4, GTF2H3, SPAST, MTOR, MUC12, ATOH8, TICAM1, H3C12, SIX1, FOXJ1, YWHAG, ALG13, CHMP3, HTR2B, OR6N2, RRAS, TAMM41, PLA2G1B, MVD, SPEM1, TRMO, KCNK1, POLR2E, BCAS3, TSC1, BMP4, CFAP54, MYL3, CCL22, IL1RAPL1, MAPRE1, HDAC1, ATF1, PHLDB2, SC5D, EPHB4, GRXCR1, ACSM2A, MAML2, CANX, HNRNPM, EPAS1, MYF6, EDN2, XIRP1, ZBTB42, SEMA5A, NAIP, VPS16, CCNB1, MYO10, SCN9A, LRP5, POU4F1, ANXA1, FGF18, TNIK, DLG4, TIMELESS, ZRANB3, PIP5K1C, MEF2C, PLOD3, PAQR3, APOA2, ACTA2, CLN3, FPGS, CTTN, PTCD2, CIDEA, HELQ, TNFRSF11B, NOCT, RNASE2, CTNNA2, TMPRSS2, TCERG1, MAN1B1, ALDH1L1, IQGAP2, VAMP7, UQCRB, BLK, IFIT1, BMP6, TOP2B, USP5, HCK, ATR, ELL, UNC13D, ARX, DAB2, CACNA1S, ARHGEF6, CD28, RAC1, PDGFA, SYNGAP1, GATA3, DGKK, EIF2S1, SUMO1, H4C7, CNTF, KAT2B, TBC1D3, OR2M2, TAB3, GNAS, RFC2, CNST, ACACB, OR2AG2, PTPRA, KLF6, VTI1B, APIP, CRADD, ADGRB1, CDC40, CD177, PARS2, TRIB2, PFKL, AANAT, DPEP1, IGFBP1, PLVAP, SRP9, SIX3, SLC8A3, GCK, PRKACA, CNGB1, TBCE, DNMT3B, ADAM9, SLC7A13, PLS1, SLC25A37, ALDH3B1, LRP4, MSRB3, UBE2V1, TLR8, EHD3, SIAE, INCENP, CABP1, GPR52, CCR6, SSC5D, POU4F3, APOBEC1, CENPN, CSPG4, HSP90AA1, HHEX, CCNE2, TMBIM6, PSMB7, HNRNPC, VIP, STK4, DMRTA2, TLR3, DCP2, SELENOS, ESR2, AGFG2, ILDR1, ZNF415, KIF14, UQCRFS1, ADORA1, PHB1, TMEM120B, LAMTOR2, CHD6, RHOQ, TOMM20, PDCD6, RAPGEF3, CD27, APOBEC3G, JAK3, RPS11, PPARGC1A, NDUFS2, H1-5, RPL36, DOCK2, NCOR2, ZDHHC1, PTPN6, TIRAP, MCAM, RCN1, MRPL16, RPS5, TUBA1A, MCC, VIL1, LHX2, GNAZ, WDR48, TPD52, RAC2, CSPG5, RNF19B, AKAP6, CYP26B1, GRIA2, CCR1, MKKS, ATP1A4, PTTG1, PLXNA4, RASA2, PDE5A, TYR, REST, EEF2, RAB3C, ITGB2, ASAH2, RGS20, TYRO3, TAS2R4, RDX, GNRH2, ADCYAP1R1, ACOX2, TLR1, ITGB3, PIM2, PIK3CD, ENSA, GPRIN1, PRKCG, SLC4A3, SLC6A12, FIBP, SMAD1, ADCY6, RANBP17, NUP98, WAC, SPOCK3, NUP85, PSMA8, GGA3, PRAMEF10, ZNF273, KIF4A, PATZ1, IGFBP5, SYT7, SCNN1D, HSD17B4, PSMD13, RTN4RL2, S100A7, CCDC116, GADD45A, POLA2, LAMP3, TH, GOLGA7B, CENPI, GBP2, GSTP1, LCN1, GALNT3, MDM2, SREBF1, ZP3, HLA-DRB1, RC3H2, GCM1, SLC18A2, RAB11FIP2, NMI, KLRK1, SMAD4, EBP, BMP10, TNFSF13, ANAPC2, TERF1, IL23A, EGR2, F2, PRKCH, MAP3K8, SNF8, LCK, KBTBD6, WDR19, EVC, TNS2, AGGF1, KCNG2, TBC1D3C, LTB, RAG1, NCOA3, PDE6G, HAT1, ACTN4, SERPINE2, NXF2B, TRPC6, WLS, PKHD1, CATSPER3, DLG5, SPRY2, NEDD4, PRKAA2, CYBA, CNGA4, FAS, RBPJL, ADAMDEC1, ITGA4, MBD4, FGF7, VIM, ADAT3, PRDM9, SPRY3, DNER, ALDH5A1, CXXC4, FERMT2, PELP1, EDN1, GNPTG, INPP5F, MEIS1, CYP1B1, DAG1, PLPPR5, RPS16, NELL1, JUNB, MUL1, BMPR1A, FGGY
Column: pone.0200003.s006.txt--Unnamed_315

Genes (517): FYB1, KCNA5, PRELP, WNT7B, UBXN11, ABO, PLXNB1, CCNQ, ULK2, TYMS, DUSP5, GNRHR, ID3, REST, PRF1, NSMCE4A, TP53INP1, PDE4D, KNTC1, CDK6, TGFB1, FPR1, APP, MARK4, VEGFA, TLR5, THOP1, LSG1, CLN3, CEP44, EIF3D, SBDS, CREB1, DUSP8, VPS4B, SGSM3, LRRC7, NAMPT, P2RY1, CACNA1B, CYP3A5, LGALS9, DEFB103A, SERPINB9, GPRASP3, CDKN2A, RGS9, RAF1, VRK1, PTGER4, PALM, GNB1, REEP4, SQSTM1, GSC, PDGFRA, APPBP2, CD81, EPPIN, DOC2A, NHERF1, KANK2, PCNA, TBX2, RARB, PIK3R2, GPER1, DNAJA3, SHH, HPCA, ATP1A3, BICD2, SPARC, LRRC4C, MTDH, VASH1, SAXO1, ABI2, MTOR, NIPA2, WNT11, WT1, PARVB, DSTYK, NCAM1, RAB12, MAGEA2, BCL2, USP1, CYB5R4, F2RL1, SNW1, GUCY1B1, MAPK8IP3, PPIL1, CDK5R2, NUDT12, CDC16, RGS20, CKS2, TAB3, RPP25, VDAC2, ANXA7, RACGAP1, PCGF2, SOX9, LDLR, EPHB1, POU4F2, JUN, BMP2, ARIH2, DAPK1, PDE3B, MAVS, RTP4, ADAM17, KCNH2, NEURL1, PDGFB, CSNK2B, DAXX, ORMDL3, SCNN1A, DCAF1, OR6C3, ARHGAP11B, IFNA7, MED13, MED8, PIP5KL1, H3C12, STXBP4, NOP56, ANK1, S1PR4, PPARGC1A, PADI6, BDH1, RPE65, NCALD, GRIN2A, ADAMTS6, GAPDHS, PDCD6, TCF7L2, ADH5, NFKBIA, ALYREF, SLCO2A1, MRPL50, RAB20, KCNJ14, KLRC4-KLRK1, SMAD1, HLA-DQB1, RHOQ, ILDR2, KRIT1, CREB3, RGS4, PRPSAP1, GABRA4, TRA2B, NR1I2, THEMIS, CUX2, DEFB134, F10, NUFIP1, RPS4X, ATP2A1, LONP1, HLA-G, TSPYL2, SET, ST6GALNAC2, SEMA4C, KCNN4, STK4, TEK, GAREM1, OR4F5, FNBP1L, CRK, ACER1, ACVR2A, CDK5R1, RGCC, ATP2B1, ZNF217, G6PD, MTF1, IQGAP2, AKT1S1, PCDH8, GRIN2B, RXRA, VASP, BRCA2, AURKA, SYNJ2, TEX101, HLA-B, SFPQ, ATP5F1A, RAB7A, PRAMEF12, HEYL, CNOT7, ILDR1, SEMA4G, HNRNPA2B1, PIF1, TEX15, GSK3B, NOX1, TNFRSF10A, MBOAT1, AADAC, LAX1, NME3, AP3B1, IL2, OR4K14, TMOD2, RPL14, STOM, TMF1, TXNIP, CASP8AP2, WNT4, DEPDC7, CALM2, MRTFA, CPLX1, GEN1, DNMT1, PLEC, FGFBP1, IL34, RAC2, GZMB, GLP1R, MAEA, FAT1, BMP1, ATP1B1, UBE2L3, SYTL1, ARHGEF1, CD14, BHMT, KIZ, SLC9A1, HSPD1, NFIB, USP33, TRIOBP, ABL1, DPP4, DDX3X, GFRA2, BCHE, CDHR1, SERINC3, CTTN, ALOX12, PTPN11, SF1, GRIA1, TFAP2B, DNAAF3, RAB5A, HSD17B1, MYO1A, SPG21, FGF23, TF, ARG1, PLA2G12A, SRSF1, RASEF, SEMA3C, RCAN1, SLC46A1, PRKAR2B, KCNK3, WHAMM, PPP1R12A, STX10, KIAA1549L, CDX2, FDX2, CLIP1, ADAMTS2, SLC2A4RG, CDC42EP4, MRPL15, PRKCQ, IFI16, DACH1, CYP4V2, PHOSPHO2-KLHL23, NAGA, CAPN3, SPHK2, IL4R, PLA2G1B, IHH, TICAM2, PFAS, OBSL1, PSEN1, SCAMP2, FGF2, ABCC8, SLC7A5, SERPING1, OR6C4, SCN3B, PPM1F, AMN, PNP, FFAR4, SCARB2, HCLS1, RAB5C, DMRTC2, CLASP1, HAND2, STAT5B, FOXJ1, ACTR3, AXIN2, SLC2A10, VEGFB, ABCG2, NDUFA13, ITGB4, BTC, PSMD6, KIF12, SART1, MYO3A, GABBR1, MIS12, CYP1B1, PIM1, ABLIM3, RPS17, ADIPOR2, NUP98, CARD16, PDE2A, MR1, KIF18B, E2F4, HES1, PPP1CA, IFNB1, ADCY9, NAPA, CENPT, MMP9, ZGPAT, RILP, TPT1, CPZ, COG4, PKHD1, TLR7, CAMSAP2, GLI3, OTUD7B, HSPE1, GPCPD1, SOS2, KRT15, MFF, FBXO44, FBXW5, ATG3, DCLK1, ZNF385A, PSMF1, SFTPC, YWHAE, ACVRL1, PRKN, MVK, KCTD16, SUMO1, TRIP12, VIL1, SEMA3G, NET1, ADA, MAML2, FFAR3, IFNA5, NEU2, AMD1, NEDD4, PTK2, EML1, FZD4, GABRA3, CNTF, KCNJ2, SNRPD1, SYCP3, ACAD8, TRUB2, RPL31, CARD10, FLT3, MCUR1, FXR1, PCSK7, OR52P1, PRM3, GLB1, MAP10, SPEG, BCL2L12, EGFL6, MFNG, KPNA7, PBX3, GUCA1B, NEK3, PSMC6, REC8, TJP2, STK3, TNFSF4, KMT2E, LRRK2, PML, TBK1, CEACAM6, PTPN2, CD68, CASK, CPNE7, BMAL1, PDE5A, CTCFL, CASP8, NUDT1, IL1B, IFNA14, COMMD9, BCAS3, USP44, IL36B, MINK1, OR6K2, STK40, ENTPD2, CNOT8, ANO2, CACNA1E, THG1L, PPAT, BBS2, TSSK2, INO80C, PFKFB1, CRNKL1, STRN3, CTSH, RAPGEF3, ECHDC2, PAX8, OR5M3, BTK, CACTIN, IFNA13, ARHGEF5, CACNG3, SKIL, RSPO3, HCRT, SCAMP5, PTK7, USF2, IGF1, OR4C16, IL20, WNT2, SSTR3, WIPF1, DYNLL2, IL6, GALE, L1CAM, LSM1, SREBF1, BAIAP2, RHCE, PROP1, TRIM27, GPR161, FEM1B, ANXA2, HES7, MTX1, NIPAL4, TPPP3, RPS14, EIF2B4, TNC, AXIN1, ACACB
Column: pone.0200003.s006.txt--Unnamed_316

Genes (510): PSMB10, CTTN, CCR8, ADAMTS12, SERPINB5, SP3, CYP4F12, SYT13, MTERF1, LRRTM3, DDIT4, TMEM178A, CRTC1, ANKRD27, NRP1, FAS, EGLN3, CCNL2, MUC1, LTBP4, TRAFD1, CEP89, TLR9, GPR68, OR2G3, RPS11, PRKAA2, EML1, FOXI2, ANXA1, CD28, TCEA2, OR5AL1, SCCPDH, ATCAY, CD1D, VSTM2A, HLA-DRB5, GAS6, ANAPC15, CSRP3, DHODH, LHPP, BMPR1A, RADIL, BYSL, KLRC2, PIP4P2, SLC19A2, SOST, LAMTOR5, SCO2, PEBP4, CCNB1, PLS1, OXCT1, SLC44A3, HMGB1, SPOCK1, H4C15, CDK9, ADCY6, IHO1, BAX, MNDA, DMD, NINJ2, ADCY7, PCSK9, IL6, LPAR1, SLC25A6, TOR1A, ARHGAP8, ZNF385A, ADCYAP1, MOB2, NOG, CNOT11, CST9, OR4C11, SUN5, PAX6, LGALS9, CARF, LAMP1, EZH2, POLA2, AKR1A1, CPT1C, SPINK2, FOXP3, PHGDH, KHDRBS1, ADRA2A, CKB, AURKC, LRTM1, CDC27, NPEPPS, KIF3A, TRIM32, IL6R, CKAP5, IFNA6, CTBS, CORO7, SNAI2, VPS28, LMO4, UCHL5, STX8, CACNA1A, THRAP3, GAL, CIMAP1A, PPT1, PRKAR1B, RPS5, PRKCD, VAPB, ITGB1BP1, BECN2, SORBS1, GREM2, TRAF6, RAPGEF3, PRPF40A, DNMT1, VDAC1, ACRBP, SCN2A, ARHGAP4, CDC42, CST3, PIGW, FOSL1, IKBKG, SYT14, BCL2L2, IDH3B, KDM4C, CSNK2A2, RAB5A, ADCY1, TOP3B, ATP6V0A4, NTRK3, MDFI, GLI1, DAPK2, SLC10A6, SLC9B2, RORC, OR1E2, FBXW11, SYCE2, HMBOX1, SLC34A1, SCARB1, GOLGA2, RXFP3, PPA2, ANG, PDSS2, P2RY2, MVK, SMN2, ADA, EGR1, TAF2, RAB8B, CACNA1F, PTK6, SELE, SPG21, APBA2, CNOT9, PITX3, NOX4, HOXC9, APOB, SEMA4G, SLC39A9, BLOC1S1, APOD, LINGO1, MTPAP, ADAM10, UBD, SMOC2, FURIN, MAPK1, SDCCAG8, NAA38, CDKL4, DLX1, PRKD2, PPP1R1B, SLC9A2, TXNL4A, SMCP, KIF5C, PARS2, POLR2D, RANBP1, FTCD, KIF20B, SRD5A1, LCK, ERCC3, ADGRE2, PRKAR1A, PHACTR4, HAS1, CSTL1, MX1, MLXIPL, SMAD5, PLB1, KCNAB1, RMI1, PAX7, PCYT1A, CALM1, HDAC1, MBD4, APOA1, EI24, UGT1A1, KCNC3, GAS2L2, SYT8, CDCA8, GSDMD, PRKCA, P2RX2, ARHGAP24, OR10A7, PSMD1, GNB2, GNRH1, ORAI2, IRF3, TPD52L1, SPEG, TMEM184A, E4F1, TEX14, CCPG1, TTLL6, TPPP, CETN2, HMGCS2, VAV1, CDKL2, CDK5R1, ILF2, TLR3, ZNF148, RELB, GLS, SMPD4, SLCO5A1, CFLAR, CLIC5, RPS18, MSH6, BBS7, ATP5PO, NDUFA13, OR8J2, PMF1, CNKSR1, RAB3A, AKT1, CLEC7A, PTPN5, FMOD, DDX42, PHB1, AXIN2, TAP1, PDGFA, NLRC4, ANXA3, GJB1, BMPR2, CPEB2, NDEL1, SHARPIN, COBL, AGT, PDGFC, FGF8, BMP2, ZNF830, XCL1, EFEMP1, CDK7, PRKCZ, WWTR1, DNAI1, SMAD3, HTRA2, PIGZ, NCF4, ARF1, KLC2, SLC22A5, HOXA7, NF1, HAUS6, RECQL4, GALK1, RELA, KIF1B, COL11A2, ITGA5, ATP6V0D1, TAF9, PROK1, COPRS, SNCA, TRIM5, ARHGEF10, AGPAT3, ABCG8, SLC25A13, LAMTOR1, DUSP14, CHRNA10, SLC3A2, RAMP2, LRRC7, PAX8, MARK2, DPP10, TGFB3, BEND2, BAG1, AMBRA1, CREB1, GMPR, TRAT1, ADIPOR2, FBXO22, CAST, PCDH8, CCL19, TRAPPC1, RAB14, PIP5K1C, LCT, IRX3, PCCB, CTSL, RAB2A, CACNB2, TNKS, BCO2, SATB1, ACTN2, TAS2R5, HLA-DRB1, SLC1A1, FOXP1, PLK2, TMEM129, ROBO1, ZBTB38, HPN, SLC22A4, CHRM2, RAB27A, ALX4, CENPF, USP47, POU6F2, AGER, NR5A2, CACNA1B, MEP1B, MMP27, CCR10, HACD3, RASA4B, GABRA5, NOD2, ABR, APOLD1, CHMP7, RPS19, APLF, UBE3A, HS6ST2, PIMREG, KCNIP1, CAV1, MIF, DLL1, CENPK, IFT140, GATA5, PSMA8, PTPRZ1, DDX39B, CD247, GAD1, TRADD, CASP3, SNRPA1, PARD6B, RTL4, IRF6, CDC42EP3, CAMK1D, TACSTD2, TRIM6, CTCF, PMAIP1, NLRP6, PNPLA3, IL17C, ATP1A2, ARF4, BARD1, FLRT3, TCF21, PTK2, FZR1, KATNB1, HTR3E, PSMB5, IFNB1, PLEKHG2, CALR, NRF1, CASP8, CEP43, CAMK4, ARX, KIF2A, TESK2, SLC17A3, MRPL41, YWHAG, NCOA6, DNM2, NOS2, CLN6, NRCAM, CCR1, TLR4, ULBP1, GML, KAT6A, GTF2H1, SYT2, OR7A17, ADIPOQ, P2RY1, MLLT11, IFI16, SMAD6, ABHD2, CTBP1, TIMM50, SLC11A2, GRK4, RGCC, UQCRQ, TFAP4, ZNF280D, SIAH1, SLC7A8, IFNE, METTL3, FBXO39, KNCN, EIF1AD, GSK3B, MYBPC3, KCNK9, KIF13A, MRPL2, RINL, MACF1, CCNC, WWP2, CPEB1, CACNB4, UBE2Q1, SPTBN1, PAFAH1B1, GLP1R, COX10, ARHGAP35, SLC6A14, SH3GL1, NR4A3, UNC13B, WDR45B, HMGCS1, HIRA, CXCL8, TRPM1, CDON, RTN4, AP1G2
Column: pone.0200003.s006.txt--Unnamed_317

Paper: PMC6049916 (part 85 of 145)
